Source: Rummagene, which extracts columns of genes from supplementary tables. Genes are given as human symbols even where the study used another organism, and not in the table's order.

Genes (21): IL11, CCL7, CCL2, IL4, IL10, IGFBP3, IL22, IL15, IL17A, IL2, CXCL10, IL5, CXCL11, LIF, IL31, IL27, IL6, IL34, IL3, IL13, IL1RN
Column: v1.xml-Table_1-Analyte_Control_1

Paper: PMC13511241
